Gene lists read by software from the paper's tables and supplementary files (Rummagene). Names were converted to human gene symbols, whatever the organism studied; row order is not kept.

Genes (715): IGF1R, TBK1, KCNH3, TK2, MAPKAPK3, MAPK1, SLK, CCRL2, CDC7, CSNK2A2, ADRA2B, SCYL1, CXCR5, PANK3, PIM3, ANKK1, JAK1, KCNG2, CDK3, CCR3, MAP2K5, PRKCI, P2RY13, PRKCA, CAMK1D, TRIB2, CSNK1D, DAPK2, VRK1, GUK1, C5AR1, MAP2K6, FXYD1, LTK, PIKFYVE, F2RL1, EIF2AK2, CCR6, STK16, DSTYK, PDK1, KCNK10, CXCR6, MAP3K2, ACVR2A, EPHA4, CMPK2, STK38L, TXK, STK32C, PAK3, CATSPER1, GSK3A, GPR162, STK39, OR7D4, HKDC1, PASK, TBXA2R, PIM2, KCNK13, TTN, STK10, GPR141, CLCN6, P2RY11, PKMYT1, MAP3K14, BTK, OR2T34, APLNR, TPCN2, FZD5, FLT3, DAPK1, TGFBR2, CERK, OPRL1, GALK1, CHUK, KISS1R, STK3, FZD2, NME6, TMC4, CHRNB1, ANO6, CACNG8, IRAK3, CACNA1C, TMEM38A, GPR17, TIE1, OR5H1, GPBAR1, TRPV5, RPS6KA4, GPR37L1, CLK4, HK1, OR1L1, MAP4K3, UHMK1, STK4, MAPK11, PRKCE, MAP2K4, MAP4K2, KCNQ2, MAP3K11, STK17B, ULK1, EPHB4, MAPK14, NAGK, TLK1, AK2, CDK12, CACNB1, GPR18, HIPK2, KCNA3, ALPK3, PIP4K2B, RPS6KA3, FPR1, CACNG5, AURKA, OR13H1, LYN, CAMK2A, NEK4, P2RY10, FASTK, PTAFR, YES1, OR2W3, MYO3A, CDK11A, ORAI1, PKN2, ACKR5, SCYL2, KCNJ11, S1PR3, NMUR1, SCYL3, MAPK3, PRKCD, IKBKB, CLIC2, NPR1, OR4N2, LPAR5, FZD1, STRADA, OR51D1, SYK, RIOK1, JAK3, ALPK1, OR10G7, PDXK, P2RX3, EDNRB, TMC8, ITPKB, OR56A4, FXYD5, PSKH1, GK, MVK, CLCN2, ROR1, KCNMB1, TAS1R1, OR2A14, DCLK1, NRBP1, KCNE3, CDK15, TAOK3, STRADB, GHRHR, FFAR1, SPHK1, CACNG6, TMEM37, MASTL, ADCYAP1R1, TMC6, OXSR1, CXCR3, TESK2, TAS1R3, MTOR, CLCNKA, P2RX4, FN3K, TNK2, CSNK1E, PLK3, PIM1, MLC1, FPR2, PIK3CD, EIF2AK3, SIK1, PRKX, CHRNA2, PDIK1L, ERN2, NEK2, PDPK1, TTYH3, PIP5K1B, CACNG7, CSNK1A1, ADORA3, WNK1, STK24, CHRNA10, TMEM63C, CHRNB2, CLIC4, ADRA1A, TMC5, CACNA2D4, WEE1, CHRNA4, SUCNR1, OR2A1, CAMK2B, TESK1, GPR61, CDKL1, PRKAA1, MAK, PRKACA, NTRK3, PTK2, CDK4, GPR137, EPHB3, SIK2, EEF2K, EPHB1, LGR6, ADPGK, PIP5K1C, NME3, DYRK1B, VIPR2, PHKG2, PRKAB1, SLC26A6, MINK1, CAMKK1, ROCK2, UCK2, OR9K2, FGFR4, CACNA1I, GRIK5, FGGY, KHK, BUB1, CDK11B, ADRB3, GSK3B, GPR158, EIF2AK4, GCGR, TRPM3, RIPK1, PIK3CA, PFKM, ATR, CYBB, NLK, ITPKC, KCNJ12, TGFBR1, ADRA2C, PRKCG, MAP2K3, NEK1, PIP4K2A, RIPK2, FES, GALK2, LATS2, GPR142, CDKL3, WHR1, KCNH7, HTR3D, CHKA, KCNH4, EGFR, KCNAB1, CDK17, PTGER2, PANK2, IRAK1, ATM, TPCN1, ADORA2A, GK5, CCR4, MAPKAPK5, ABL1, DTYMK, GPR107, CAMKK2, TRPV4, NEK7, CYSLTR1, PANX1, ACVRL1, CSNK1G1, MARK3, OR52R1, RNASEL, CDK6, KCNK6, PRKRA, GPR35, UTS2R, PKD2, TRPV2, CDK1, PIK3R4, PTGFR, GPR150, AAK1, CDK7, GPR176, CSK, TMEM63B, PRPS2, PIK3C2A, SRMS, CDC42BPA, KCNMB2, MERTK, BRSK2, OR10H1, PAK4, GABBR2, CLCN3, ROCK1, BMPR2, HRH2, MAP2K2, RIPK3, HK3, TPK1, NEK9, TMEM38B, BCKDK, CAMK2G, TTBK2, HRH4, HIPK3, EIF2AK1, TRPM7, FFAR2, GPR183, RPS6KA2, CHRNA3, OR10G4, PRKAG1, NEK3, GUCY2D, PFKL, PTK6, FGFR2, AKT1, OR2A2, GPRC5A, KCNJ2, MCHR1, NEK6, CCR10, PFKFB2, PRPS1, GRM4, MRGPRF, PINK1, KCNMA1, BMP2K, CLK2, TK1, AURKB, DYRK2, BEST1, OPRD1, STK35, ADCK1, ERBB2, KCNAB2, KCNS2, CASK, MAPK8, DGKQ, CMPK1, FZD8, CLIC3, RYK, ADK, SCN1B, TTK, GPR68, IKBKG, MLKL, MYLK, PTGDR, PAK1, OXER1, PDK4, CLK3, CCR5, TAOK1, GPR32, MRGPRD, CHRNG, KCNC4, PFKP, VIPR1, SPEG, PI4KA, CACNB2, NEK8, SNRK, CLCN4, CX3CR1, TRIB1, PIP5K1A, HCN3, JAK2, CMKLR1, GABRA3, STK11, GPR27, P2RY8, KCNIP2, F2RL3, FSHR, GPR153, P2RX1, SSTR4, CXCR1, MAP4K5, GABBR1, BLK, CCR1, CDK19, GLYCTK, ADRB2, NTSR1, MAP3K5, RPS6KA1, NME1, PAK6, PRKD3, DYRK4, MAP3K10, GPR34, MAP3K7, GPR146, TAF1, GALR3, PGK1, MAP3K1, CHRND, MC2R, MST1R, SGK1, FER, INSR, RIOK2, PIK3C3, NRBP2, ITPR1, CDK18, LRRC26, STK25, CAMK1, PRKCQ, MAST4, OR2T6, TAOK2, HCK, CXCR2, BRAF, MAP4K1, CACNA2D3, PIK3C2B, PFKFB3, GPR31, DYRK1A, CLCC1, CLIC1, CSNK2A1, ADCK2, PRKCB, TAB1, PTK2B, CALHM2, KCNE1, TRIO, GPR65, AKT2, AMHR2, EFNA1, CLCNKB, PHKG1, CDK2, SBK1, SRPK2, SHPK, CDK10, IKBKE, IRAK4, PCK2, BMX, GPR12, OR51E1, LIMK1, PTGER4, CSNK1G3, PIK3CG, ACVR1, MARK2, MAP3K4, KCNQ1, CACNG4, CAMK2D, TLK2, RPS6KB2, GPR6, RPS6KA5, IRAK2, CDK16, HIPK1, KCNK4, FFAR3, MAP2K7, P2RX5, GAK, CHEK1, KCNN4, UCKL1, NME4, PANX2, CLK1, CSNK1G2, DAPK3, TRPM2, AK3, MCOLN1, LPAR2, MKNK1, GPHRA, FGFR1, PRKCH, SPHK2, DGKA, STK38, ITPR2, AKT3, OR5A2, ULK2, OR1N1, S1PR4, DDR1, MAP3K9, ETNK1, SCNN1D, ACVR1B, FXYD6, CCR2, CDK5, ERN1, MAPK7, STK40, TMEM63A, NADK, CSNK2B, GLP2R, S1PR1, TYK2, PRKACB, PDK3, FGR, ADCK5, ARAF, ITPK1, CHKB, PIP4K2C, PXK, LRRK2, CDK9, KCNH2, FYN, VRK2, PANK4, PRKDC, ZAP70, UCK1, MAP3K8, GPR171, SCN2B, MCOLN2, GPR84, ABL2, MAPK9, CDK8, HVCN1, LIMK2, OR1N2, PRP4K, CDK13, MKNK2, DCK, MAP4K4, FN3KRP, GRK6, MAP3K3, PRKCZ, KCNAB3, BRSK1, PHKA2, STK17A, GRIN2C, S1PR5, OR14I1, IP6K1, TP53RK, TSSK3, AK1, KCNA7, EPHA8, KCNK7, LPAR6, TNIK, C3AR1, OPN3, MAP2K1, LCK, TTYH2, CACNA1E, ACVR1C, ILK, TRPM6, PAK2, MATK, MAPKAPK2, FLT4, GRK5, CSF1R, ITK, VRK3, SRPK1, CELSR3, CCR7, TRIB3, LTB4R, OR2T2, P2RX7, MAST3, PIK3CB, PIK3R1, GPR160, RIOK3, CAMKV, OR10A4, PI4K2A, LMTK1, EPHB6, RPS6KB1, DGUOK, PI4KB, RPS6KC1, ADORA2B, MAPK13, FCSK, MRGPRE, GPR132, CXCR4, CLCN7, CKB, PTGIR, GRIN1, IP6K2, SMG1, MAPK6, CDK14, PAN3, DYRK3, RAF1, LPAR1, KCNJ15, HK2, TBCK, OR2T3, HRH3, CACNA1A, SIK3, RBKS, PRKD2, HTR7, P2RY14, SGK3
Column: Table1.xlsx-S10_E13-Symbol; Table1.xlsx-S10_E14-Symbol

Genes (474): OPN3, NUAK2, PIK3R1, GPR171, PRKAA1, LRRK2, TRPV2, BUB1, C5AR1, PDK4, IRAK1, CSNK2B, KCNV2, PRKCA, LATS2, MAP4K2, NADK, BRSK1, ULK3, GPRC6A, CAMK2B, PTGER3, CCR1, CDKL1, TPK1, XCR1, STK24, GUK1, CAMK1D, C3AR1, TRPM6, RBKS, MAPK1, HIPK1, GPHRA, SCN9A, IKBKG, PFKP, ADRA2A, CHUK, GALK1, SRPK2, FZD5, CLK4, PIP5K1C, SRC, RIOK2, PANK2, IRAK3, PGK1, STK32B, FXYD1, CLIC2, SRPK1, P2RY11, DTYMK, TMC8, PTGER2, FCSK, MAPKAPK5, CAMK1, MAP3K3, MAP3K7, MYLK2, HK1, MAP2K7, VRK2, CLK1, BLK, GPR160, MAPK3, KCNK3, RPS6KC1, GABRE, TNK2, P2RY10, AK2, ADPGK, RIPK2, SGK3, PDK3, FZD1, MAP2K6, CSNK2A1, GPR141, PIK3C3, FXYD5, FYN, VN1R2, P2RY8, WHR1, OR10G3, PRKRA, BMPR2, PRKAB1, CSNK1D, EIF2AK2, GLYCTK, CSNK1G1, GPR50, GPR137, STK36, UCK1, DYRK3, MKNK2, LRRK1, PTK2B, INSR, TRPV4, FASTK, PHKG2, MAP3K6, RIOK1, STK35, AK3, NEK8, JAK3, DAPK1, MELK, BTK, HRH2, TMC4, CDK9, PASK, AKT1, IKBKE, ZAP70, STK17B, MAPK9, ACVR1, KALRN, DCK, SPHK2, DYRK1A, MINK1, P2RX4, AVPR2, KCNJ10, PRKDC, AURKB, SCYL3, TTN, CLK2, PRKD2, STK4, TMEM38B, MAP2K1, MKNK1, HCK, NME3, TAF1, BRAF, ROCK1, GPR156, CCR3, PHKA2, OXSR1, PXK, PGK2, AKT3, CHKA, CX3CR1, CACNG6, NEK7, TAOK1, CDK6, GABBR1, PANX2, STK40, TNIK, ITPK1, MAP2K4, KCNJ4, PDXK, OR6T1, LMTK2, ILK, ETNK1, DAPK3, CLIC4, WEE1, NRBP2, ADORA2B, DDR1, LTB4R, PTAFR, EIF2AK1, OPRL1, CDK7, MOS, EIF2AK4, CXCR4, MAP2K5, HK3, MCOLN2, RNASEL, KCNAB3, MAPK7, EPHA8, GPR84, CCR6, OR8U9, ATR, CSNK1G2, ADORA3, MAP3K14, CDC42BPA, CYBB, ACVR1B, STK32C, PCK2, WNK1, MAP3K5, PRKCD, PDPK1, TRPM7, MAPK14, PRPS2, EIF2AK3, GRK5, MERTK, RPS6KA3, CDC42BPB, PDK1, CHRNB2, ADRA1A, SSTR2, TGFBR1, MAPKAPK2, UHMK1, OR56B1, DGKQ, HK2, CAMK2G, TMC6, RIPK3, DYRK2, BCKDK, PINK1, FN3KRP, STK25, CHRNB3, IRAK4, MASTL, GPR27, TRPC4, PIK3CB, MAP2K3, CYSLTR1, NME1, PIM1, CLCN3, GPR162, TRIB3, CDK4, NME2, CHRNA10, RAF1, KSR1, TGFBR2, TESK2, ADRA1D, OR9A4, CHKB, GAK, KCNK6, MAP4K1, MAP3K1, PIK3CG, TAS2R60, MAST3, PIP5K1B, MAP4K4, STK38, LIMK2, MAP2K2, PRKCQ, CCR7, LMTK1, JAK2, MAP3K9, TTYH3, OR2A14, CSNK1G3, JAK1, TRIB1, AKT2, STK10, PTGER4, RPS6KA4, P2RY2, ULK1, RIPK1, TMEM38A, PIK3C2A, DAPK2, HIPK3, GALK2, OR2B2, NLK, TPCN2, MAPK13, PRPS1, PRKX, PRKCH, PIK3CA, CSNK2A2, F2R, GK, CSNK1A1, TYK2, IKBKB, KCNJ16, TMEM63B, OXTR, KCNMB1, OXER1, PAN3, P2RY13, VRK3, CATSPER1, FER, FGR, CASK, MAK, GSK3B, OPRD1, NRBP1, TLK2, ABL1, HCRTR2, RIPK4, MAP3K11, CCR2, STK39, MAP3K12, P2RX1, ROCK2, FPR1, TK1, SCYL2, IGF1R, ARAF, ADK, PRKD3, KCNJ2, MARK3, IRAK2, MAP3K2, HIPK2, PRKCI, SNRK, UCKL1, GRK6, LYN, PANK4, CLIC1, KCNN4, TESK1, SYK, MAP3K8, TSSK6, CLCN6, TTBK2, ADRB2, STK16, RPS6KB1, NME6, PKN2, FFAR2, PKN1, SMG1, PRKACB, ITPKA, PAK2, CHRNB1, PIM3, PDIK1L, MAST2, NAGK, KCNJ15, ITPKC, NEK3, RPS6KA1, P2RX7, CDC7, MAPK6, BMP2K, ITPR2, PKD1L2, SBK1, FES, TMEM63A, ADORA2A, GPR18, GPR45, ITPKB, MARK2, RPS6KB2, STK3, PRP4K, ITPR1, FLT4, MLKL, PIM2, CDK8, PFKFB3, ATM, VRK1, MAP4K5, MAPK8, BMX, CLK3, GPR65, RYK, PRKCE, DGUOK, CLCN7, HTR3B, TK2, FLT3, MAPKAPK3, EEF2K, TBK1, KCNA3, CAMK1G, GHSR, ERN1, MET, GPR146, KCND1, PAK1, PFKL, SCYL1, CAMKK2, RPS6KA5, TXK, GPR132, PANK3, SLK, LMTK3, MCOLN1, PKLR, PIK3CD, DYRK4, ITPR3, TAAR2, ADCK2, RIOK3, PTK2, CSF1R, STK11, STK38L, CDK2, F2RL1, PFKFB2, ITK, OR2T35, TLK1, EGFR, CSK, SLC26A6, TAOK2, LIMK1, PRKCZ, MAP3K4, LATS1, DGKA, TP53RK, AMHR2, PLK3, NME4, CERK, PIK3R4
Column: Table1.xlsx-S10_E15-Symbol

Genes (498): CLIC4, CSF1R, GPR63, DYRK2, TSSK3, PIP4K2A, ROCK1, PTK6, BEST3, TMC6, TRPM7, MAPK1, IRAK2, LTB4R, MAP2K3, S1PR5, ALPK1, IKBKG, MERTK, FXYD5, EEF2K, PRKAG1, TNK2, FZD1, DYRK4, PAN3, STRADB, TESK1, SSTR3, FZD7, SMG1, TK1, RIOK1, ADGRG3, STK3, MAPK3, HVCN1, ADGRE1, P2RY13, CLK1, TBCK, SNRK, TTYH3, PRKCB, CLK3, PRKAA1, PGK1, HK3, GSK3B, TMEM63A, PI4KB, ERBB3, CSNK1A1, MAP4K4, TRIO, CDK10, PRPS2, IDNK, CSNK1G1, ACKR1, PAK1, CSNK1G2, MAP2K2, AURKB, GPR160, CYBB, CCR1, MAP4K2, MAPK13, FGGY, CXCR4, GPR65, GPBAR1, LPAR5, PTK2, TRPM6, LYN, AK2, MAK, MAP2K4, CCR6, DCK, TP53RK, KCNK6, NPSR1, KCND3, ACVR1B, PRKRA, RBKS, RIPK3, JAK1, ITPKB, ITPR1, CDK7, LPAR1, UCK2, OR52N2, RPS6KA1, CSK, LATS2, CHRNA6, MCOLN1, CAMK2G, IRAK4, BMPR1A, WHR1, S1PR3, EIF2AK2, PCK2, GPR132, OR2G3, KCNH6, CLIC1, CDK11A, PRKCH, PRPS1, PIK3CB, CXCR5, BMP2K, NRBP2, MCU, SCYL2, UHMK1, MAP3K8, NLK, PKN1, MAP2K1, CSNK1D, ACVR2A, P2RX4, NME4, CLIC2, CHEK2, HK1, LPAR2, PRKX, TLK1, PHKG2, DSTYK, RIPK2, GPR18, PTGER4, PTAFR, TPK1, HIPK3, EDNRB, ADGRG1, SRPK2, GPR84, TRIB3, NME3, ACVR1, SIK3, CAMKK2, SCN3A, CRHR1, ARAF, PTK2B, WEE1, CHRNA5, MAP4K5, TACR3, JAK2, NUAK2, SPHK2, CXCR2, DYRK1A, FN3KRP, PANX2, SCYL3, PKLR, TRIB2, PTGIR, MAPK9, PFKFB2, FES, MLKL, CDKL1, ORAI1, MAST3, MAP3K5, BEST1, KCNJ2, KIT, TAOK2, RIPK4, CSNK1G3, NRBP1, NAGK, CDK14, GPR179, RPS6KB2, BDKRB1, DAPK1, EFNA1, STK39, SPHK1, GPR137, FFAR2, RPS6KA5, ETNK1, AAK1, MAP3K11, SCYL1, S1PR4, OXSR1, MKNK1, OPN3, ADPGK, NME2, PINK1, P2RY10, ADORA3, WNK1, PASK, MAPK6, RAF1, CERK, LCK, PIP5K1C, CDK12, ABL1, SSTR2, CHRNB1, CHRM2, F2RL1, GPR183, PRKDC, HTR2A, PKD2, MYO3B, CSNK2A1, PANK3, S1PR1, MARK2, PRKCA, TYK2, MASTL, LPAR6, NMRK1, GPR153, GPR27, MAP3K3, PKM, FFAR3, PIKFYVE, NME1, P2RX7, SLK, CMPK1, KCNJ15, GRK5, PIEZO1, CDK6, STK17B, STK35, ITK, GPR141, IP6K1, RIOK2, MUSK, LRRK2, PTGER2, ULK1, PAK4, MAP3K4, DGUOK, MAP4K1, PHKA2, ADORA2A, GALK1, PRKACG, CALHM1, PRKCQ, SBK1, ADRA1D, MAPKAPK5, CACNA1D, PDXK, PLK1, FGR, CHKA, BTK, TAOK1, LRRC38, FPR2, SYK, IGF1R, MAP2K5, FASTK, STK24, PANK4, CDK2, PIP5K1B, MKNK2, STK26, PIK3R4, STK10, HIPK2, OR2A5, NME6, SRC, IP6K2, STK4, TRIB1, SHPK, MAPKAPK2, CLK4, PFKFB3, SCN9A, SRPK1, P2RY12, PLK4, MAP3K1, OR2T12, RIPK1, VN1R2, CATSPER1, F2RL3, KCNE3, TLK2, PIM1, EIF2AK4, KCNN4, C5AR1, ADGRE3, CACNA1H, PDK1, CNGA3, CXCR1, SLC26A6, PXK, F2R, NRK, MAP3K7, TBK1, MELK, CX3CR1, STK11, GUK1, MTOR, MAPK14, PDK3, DGKQ, PANK2, LRRK1, HK2, PFKP, RIOK3, ADGRG2, LIMK2, GPR162, NADK, RPS6KC1, TTK, ROCK2, CYSLTR1, OR5K4, RGR, OR2W3, TPCN2, STK33, PRKAB1, STK36, HCK, COQ8B, CAMK1D, CDK9, PIM2, NTSR1, PIP4K2C, EIF2AK1, PRKCZ, STRADA, TMEM38B, CHEK1, KCNH2, OR2B3, TGFBR2, CLCN7, GPR146, OR52K1, AURKA, P2RY2, PRP4K, MAP3K14, ADGRG5, CLCN3, MAPKAPK3, PFKL, STK40, DGKA, PRKCD, AKT1, ANO6, NEK7, CLCN6, GAK, GLYCTK, UCK1, PFKM, IRAK3, MARK3, SUCNR1, ITPR3, VIPR1, GRIN1, CNGB1, STK25, HCAR3, CSNK1E, FYN, TK2, CACNA1B, CCR7, OR11L1, KCNAB2, C3AR1, FPR1, IKBKB, GALK2, CSNK2A2, CLIC3, COQ8A, KCNJ16, CLCC1, UCKL1, RPS6KA3, P2RX1, RPS6KB1, GK2, SGK3, IRAK1, AK3, GK, PIK3CD, PIK3CA, VRK1, NEK6, CELSR1, RNASEL, PRKD2, ADK, P2RY8, PIK3CG, BRAF, KCNQ3, CCR2, FCSK, CSNK2B, DAPK2, CHKB, ERBB4, PDPK1, TRPV2, PIK3R1, CAMKK1, GK5, ADRB2, KHK, NEK1, TAB1, STK38, VRK3, CHUK, CDK5, GPHRB, CMKLR2, ITPK1, CDK13, CDK19, ITPR2, AK4, MATK, RYK, ADCK2, KCNG2, DAPK3, GRK6, FXYD1, ATM, OPRL1, TAS2R43, CASK, CMKLR1, BMPR2, PDIK1L, SGK1, ADGRE5, KCNMB1, BCKDK, ILK, PAK2, TESK2, ZAP70, OXER1, BRSK1, KCNG4
Column: Table1.xlsx-S10_E16-Symbol

Genes (1677): RYR2, GRIN2D, CASR, OR52A5, OR8G5, NMBR, FPR3, OR2T6, OR51M1, WNK2, HRH4, OR2AP1, PKLR, CLK1, STK38L, CACNB1, OR8J3, GPR27, WEE1, AKT1, ATM, TRPM4, OR2C1, GRIA4, SCN10A, CDK13, RIPK4, GCK, OR4A5, OR52J3, GABRG3, KCNA4, FGFR4, OR2AK2, CX3CR1, C5AR1, GRIA2, MAPK7, PHKG2, PEAK1, OR5B21, TAS1R2, SPHK1, CDK14, STK24, GLP2R, OR52M1, NPY2R, CALHM2, OR4C3, FXYD1, P2RY10, PRPS1, PAK4, OR1L3, CLCN5, GPR18, NME3, RPS6KB1, OR4C6, OR7G3, SCTR, OR52E6, OR51B4, GRK4, OR10G2, SPHK2, OR7A17, CDK17, KCNJ9, AK9, KCNMA1, VRK1, HTR1A, CHRNA3, OR5H2, MAPK9, CLIC1, PNCK, PRKD3, OR8I2, NEK8, F2RL1, CACNG2, GRIA1, PKMYT1, IKBKE, TTYH3, OR5H14, OR2K2, PRPS2, SCNN1G, EDNRB, OR8D1, OR13F1, PIK3C3, OR8B8, SSTR2, P2RX1, GABRA3, NMUR1, PHKG1, CHUK, GPR22, CDC7, ANO6, NPR2, OR6Y1, IPMK, AK4, MARK3, CHRNE, EPHB1, OR5M3, OR2L5, TRPC5, MINK1, PIK3R1, KCNK7, GSK3A, TTYH2, PDK4, OR51T1, HCAR3, GIPR, CNR2, NPY1R, BMPR2, OR10G7, P2RY8, CSK, SMG1, MAS1, EPHA10, OR8J1, MAP3K8, OR4C11, MST1R, KCNC4, GPR151, GABRB3, STRADB, CDKL4, MAPK13, KCNC2, OR1Q1, OR51B2, PAK1, KCNJ3, CLK3, OR52H1, EPHB4, PKM, GABRR1, NEK5, OR2A2, KCNJ1, CDK11B, AK5, OR5L1, CALHM1, OR2L2, OR13A1, OR2J3, OR8U1, OR56A1, OR5B3, TAS2R30, ADRB2, PDGFRB, DMPK, PRPS1L1, FLT3, STK35, OR10J5, UCK1, CHRNA4, CNGA2, OR6A2, KCNF1, PRKDC, OR2M5, EPHA8, OR10H3, CCR8, OR5D14, OR1A1, DRD5, GABBR2, OR6C68, MC3R, LRRK2, PTGDR, TMEM63C, ARAF, EPHA4, KCNA6, OR5B2, CHRNB2, TYRO3, GPR21, FZD7, BEST2, OR13J1, NTRK3, CLCN6, GPR135, NPBWR2, KCNA10, AURKC, MRGPRX1, GRIK1, SCN11A, TAS2R5, KCNE3, CHKA, OPRL1, TGFBR1, TAAR6, OR10S1, FZD6, MAP3K14, TAAR1, TEC, MYLK2, OR4C13, GPR12, NME1, RGR, TRPM7, PDK3, S1PR4, MYLK, FZD5, KCNJ6, OR11A1, LATS1, KCNIP1, MAPK12, CCR1, STK25, ITPR2, PIP4K2B, CSNK1G3, CXCR3, LPAR5, TAAR9, CATSPER3, PFKL, DCLK1, OR10Q1, OR10X1, CKMT2, OR8B4, KCNK12, OR2A14, CYSLTR2, PRP4K, DAPK2, SSTR1, CHRNA6, HTR4, OR5AN1, PIP5K1A, SCNN1A, CKMT1A, KCNH2, CAMK2B, ULK1, OR1J1, KCNG1, CACNA1F, PFKP, OR6V1, ALK, OR2T27, CDK8, OR4K13, GUCY2C, OPRD1, DRD4, OR14K1, OR6X1, PDK1, KCNJ10, AK3, OR52N1, SRPK2, KCNS1, ULK2, ASIC2, PGK1, ROS1, OR2AJ1, DGKQ, OR2A5, BCKDK, CACNA2D4, OR2AE1, OPN4, SCNN1B, BEST3, DYRK1B, SGK2, CMPK1, OR10A7, PSKH1, CSNK1G1, IKBKG, SIK1, OR4P4, OR9K2, GHSR, OR13C8, OR5M1, ITPR1, OR1L6, CACNG5, KCNK17, CACNA1S, MAP2K4, TPCN2, GPR137, CACNG6, ERBB4, OR7D2, BRAF, PIK3C2A, STK11, PANK4, KISS1R, OR10Z1, GPR158, ADCK2, NEK2, FGR, VN1R1, GPR50, OR2M4, KCNV1, OR7A10, OR5I1, OR52N5, VRK3, AGTR2, KCND2, MAP3K11, GPR83, TACR2, PRKCE, DTYMK, PRKD1, KCNE2, SCN5A, PTK2, MAP4K1, DYRK1A, ADK, OR5AR1, XYLB, PRKCH, PRKG2, LGR4, TMC8, STK31, AXL, OR6M1, OR52K2, GAK, TESK1, MAST4, CLCN4, CASK, STK32C, TRIO, CHRNA1, OR2A7, GPR3, TRPM2, OXGR1, OR4Q3, OR9A2, GPR62, OR51L1, TTYH1, TAAR8, SCN3A, TRPV4, BMPR1A, PTH2R, OR2T34, KCNS3, STK39, ASIC5, OR6F1, PKDCC, FZD2, CACNA2D2, CERK, GPR146, OR56A5, ADRB3, LIMK2, MKNK1, CLCN1, OR2C3, KCNN4, GPR84, OR4X2, IRAK3, AVPR2, ERN1, OR4L1, KCNT2, OR4X1, GK, OR12D3, ADRB1, OR51Q1, PCK2, OR51I1, PROKR1, KCNK9, CDK10, TMEM37, GPR19, OR5D18, OBSCN, SBK2, CSNK2A2, BRSK1, OR52K1, STK17A, CHRNB1, EPHA2, MAST3, SLC26A6, OR2M2, TRPA1, ADCK1, TMEM38B, MAPKAPK3, OR13D1, GPR171, P2RX3, GABRA5, KCNMB3, FZD3, CDK19, RRH, GNRHR, OR13C3, OR6C65, STK17B, OR56A3, OR4S2, GPR157, VN1R4, CCR2, KCNH3, FFAR1, MCU, OR1G1, CDK15, GALR2, OR10W1, SCNN1D, OR56B4, MAPKAPK5, OR9A4, BMP2K, TBCK, OR11H12, PIK3CA, PLK5, FGFR3, VIPR2, LIMK1, SIK3, CSF1R, EEF2K, OR2D3, GCGR, HTR2B, IP6K3, UCK2, OR10D3, MAK, EPHB2, OR51D1, HTR3B, LMTK1, TNK1, OR1M1, GPR37, PLK3, CLCN3, CLIC4, CLIC2, KCNK6, CYBB, OR8A1, EPHB3, FN3K, NRBP2, PRKCD, CAMK4, MAP2K2, OR14A16, OR4M2, OR8B12, OR2T3, OR1L8, OR2G6, STK32B, WHR1, GPR173, OR2G3, GPRC5D, KCNB2, P2RY13, OR1F1, TSHR, OR1S2, OR4K17, LTK, OR2F1, GPR32, TRPC6, CNGA1, TAS2R3, OR10H4, OR2T12, HCN3, CAMK1G, FRK, GUCY2D, MTNR1B, TTK, OR8S1, OR1D2, CSNK1A1L, KCNU1, IGF1R, SIK2, OR5AU1, PDGFRA, ROR1, GPR156, CHKB, OR2T4, MAP3K7, PTGER4, RAF1, CMKLR2, OR2L13, CSNK1A1, SNRK, FGGY, CHRNB3, KCNAB3, HK1, GPR148, RYR3, ERBB3, GABRA6, PIP4K2A, SCN1A, GK3, KCNA5, OR10J1, DYRK3, OR7C2, TRPV2, YES1, PIM3, OR4A15, CDK12, OR2W3, TPK1, SHPK, CHEK1, OR10A5, MC4R, PDIK1L, KCNT1, OR5H1, MAP3K19, MAP4K4, PIEZO1, OR2D2, DCLK3, CCKBR, CRHR1, GRIN2B, HCN1, KCNIP4, OR2V2, TAF1, OR5B17, SCN8A, MRGPRX4, CHRNA2, OR51S1, PIK3R4, MCHR1, CACNB2, PTGER3, MAPK15, PDPK1, CLCNKB, GPR26, TESK2, HTR5A, CCR6, OR13C9, CATSPER1, LGR6, HTR7, APLNR, NEK9, EIF2AK2, PGK2, HTR2C, OR7A5, GRM3, OR6Q1, OPN5, PIK3CD, PHKA1, PTGIR, LHCGR, GRIK3, GABRB1, P2RY14, PXK, PRKACA, CACNA1I, OR14C36, PRKCQ, TAS2R1, HCN2, OR2S2, TAAR5, GRID2, OR4D5, OR4N5, ADRA2A, FXYD3, OR10K1, PRKRA, SPEG, OR52E8, TAS2R16, NEK7, GRIN2C, PTH1R, PKD2, GRM8, CALHM3, OR10A4, CSNK1D, OR5C1, GPR34, OR5M9, P2RX2, GPR6, OR52I1, ROR2, KCNK5, PAN3, OR11H4, GRIN3B, CCKAR, AURKB, PRKACB, CACNG7, RPS6KA6, CXCR5, KCNC1, HTR2A, OR1B1, F2R, PI4K2A, GRIN3A, CACNG3, GRIK5, OR10P1, MAPK14, CDK7, TAS2R31, TMEM63B, SSTR4, AKT3, CAMK2A, CKB, CDKL5, LMTK2, PI4KA, PIKFYVE, PANK2, PRKAG1, PINK1, ADRA1A, GPR176, SSTR5, RXFP4, OR10AG1, KSR1, KCNJ15, GHRHR, OR10G8, NPBWR1, KCNS2, OR2Y1, RPS6KA2, STK10, NTRK1, HTR1B, MKNK2, MAP2K7, PRKACG, OR8H2, ORAI1, CXCR6, ASIC3, GK5, TSSK2, EIF2AK4, OR2H1, GRIA3, CACNA2D1, ULK4, TRPV6, GPRC6A, OR52A1, CLCA4, FLT4, STK33, OR10AD1, OR10A2, OR2J2, OR8G1, SYK, EIF2AK3, RIOK3, OR1C1, CNR1, GPR132, DDR2, C5AR2, OR2A25, PTGDR2, RIOK2, GALR1, GABRD, CATSPER2, ADRA2C, SCN7A, OR2J1, RXFP2, STYK1, WEE2, PFKM, MOK, DGUOK, ADCK5, CDK2, PAK2, GRM4, OR2T29, PIM2, CIT, MAPKAPK2, RYK, CDKL1, OR1K1, HTR3A, OR10A6, OR8H1, EFNA1, CLK2, WNK4, NTSR2, OR10H5, PTK6, LRRC38, GABRG1, PKD1L1, SRPK1, OR51A4, MAST1, TMC5, CLCN2, EPHA7, SRC, OR7E24, IDNK, OR51I2, TACR3, MAPK3, SGK1, GPR78, CACNG4, MAP3K5, STK3, TK1, HCAR1, DCK, ITPK1, OR6C3, OR13C4, GPR149, LCK, ROCK2, CDKL2, GABBR1, VRK2, FZD1, CACNG1, GRM2, MAP2K6, PANX2, ACVR1, PIEZO2, OR10A3, CHRM3, TSSK4, OPRK1, MAP4K5, TAS2R13, TRPC4, OR1L1, PASK, SCN2A, OR11H6, CHRNA9, MAP4K2, CATSPER4, PDXK, OR2L3, TEX14, GRID1, OR6P1, TAS2R60, CHRNG, CAMK2G, LPAR4, HUNK, MAPK6, OR5W2, KCNA1, KCNQ2, TACR1, CELSR1, KCNH5, OR2V1, CCR7, ZAP70, CLIC3, ANO2, S1PR3, TMEM63A, TRHR, BEST4, GPR52, OR10T2, OR8K5, KCNAB2, TAOK1, GK2, RIOK1, OR5K3, NUAK1, OR52W1, ABL1, OR4C12, OR4C45, MET, OR9I1, OR52B2, OR2H2, OR5P3, OR10G3, OR5K2, PTK7, GPR160, OPRM1, AKT2, MRGPRX3, MAS1L, OR4C15, OR4D1, BRSK2, PKD2L2, KCNV2, OR5D16, CSNK1E, MRGPRG, CAMK2D, NPY5R, GPR179, PBK, NEK4, CLCN7, PAK6, OR4D11, OR6J1, OR4Q2, GPR174, IP6K1, OR13C2, OR5H6, OR10C1, OR1E2, GPR139, OR51E2, KCNJ2, LYN, F2RL2, CACNA2D3, NPSR1, CLIC6, OR4D6, PTGER2, TAS2R38, ACVR1C, EPHA6, VIPR1, OR5AK2, MAP2K3, CHRM2, RXFP1, MLNR, HTR3C, PRKX, STK16, OR2M7, FZD4, TAS2R14, TLK1, HTR3E, GPR150, MCOLN1, CDC42BPB, GPR15, P2RY6, OR2B11, GABRR2, ADPGK, OR6C2, OR6B3, MAP3K13, QRFPR, SMO, TMEM38A, PRKD2, OR1I1, GLRA1, SCN9A, CHRM5, HVCN1, OR6K3, OR11H1, OR2AT4, MUSK, ATR, BRS3, OR6N2, FZD10, OR4E2, GPR119, TLK2, TTN, MYLK3, OR8D4, DYRK2, OR13C5, CACNB3, VN1R5, PRKCA, GRIN1, TAS2R40, TPRA1, KCNK15, PANK3, ANKK1, P2RY2, UHMK1, FCSK, KCNK10, S1PR2, MATK, FES, PRLHR, GPR65, ACVRL1, ADORA3, OXSR1, RPS6KA5, STK32A, CDK6, FZD9, PRKCI, KCNK13, PIP5K1B, PTGER1, PTAFR, OR2A4, SLC26A1, STK36, KCNA7, CXCR1, MRGPRX2, VN1R2, FFAR4, KCNK2, OR5T1, OR5K1, MAP3K1, GPR55, OR51B6, TAS2R46, OR1S1, TRPV1, LPAR1, HTR1F, PIK3CG, DAPK1, OR4K15, MAPK11, JAK3, FGFR1, MAP3K15, KCNJ8, TAS2R4, GABRG2, GPR107, MAP3K2, OR8D2, CSNK2A1, CDK18, OR6C74, P2RY1, PIK3CB, PANK1, KHK, OR6K6, CACNA1B, OR4D10, GPBAR1, S1PR1, KCNA3, GRK5, HCAR2, MAP3K10, KCNH8, OR11L1, OR1A2, OR51F2, OR4C46, DRD3, NMRK1, OR13H1, LPAR6, NPR1, SCYL2, RPS6KL1, PKN1, OR5AP2, TRPC3, KCNK16, DCLK2, BDKRB1, TAS2R39, KDR, MAPK8, PKN3, TRPC1, KCNH6, PI4KB, CHRNA10, OR5T3, MARK1, TAS2R8, OR2B2, IP6K2, RIPK3, OR4S1, AGTR1, TYK2, GSK3B, CAMK1, KCNQ5, TRIB3, FSHR, GPR75, OR6C4, OR9Q1, KCNJ16, GPR17, DRD2, OR10G4, KCNJ4, ULK3, NLK, OR51F1, NAGK, GPR88, TRIB1, KIT, SLK, OPN3, KCNQ1, ITK, TTBK1, OR6C70, KCNN1, HTR1D, CAMKK1, CSNK2B, OR5M11, KCNC3, ACVR2B, HK3, MLKL, OR51G1, ROCK1, SUCNR1, AVPR1B, UTS2R, ADRA2B, CDK4, TBXA2R, RPS6KA3, CAMKV, OR5M8, RET, TSSK6, BMPR1B, GABRB2, TAS2R43, OR5H15, MRGPRD, RIPK1, FLT1, OR9G1, ALPK1, PKD1L3, NADK, OR5K4, TAAR2, PCK1, OR56B1, ALPK3, OR14A2, PROKR2, CXCR4, KSR2, OR11H2, INSR, GRK7, GABRR3, CLCA1, CLK4, ASIC4, CDC42BPG, OR3A3, GPR101, OR52L1, GRM1, EPHA1, TAS2R50, OR8K1, CELSR3, TAS1R1, OR3A1, HRH1, OR4F15, TAS2R19, OR2B6, ETNK1, EDNRA, TRPC7, TRPM3, GABRP, OR5T2, HIPK2, OR51A7, OR2T5, MAST2, GUCY2F, MCOLN3, OR10H1, GPR42, OR2T2, TNIK, NRBP1, PIK3C2G, TTBK2, GALR3, OR52B6, OR6N1, BMX, ITPR3, OR5P2, CLCA2, GPR161, GRIN2A, OXTR, OR1J4, OR5L2, TMC7, OR6C1, OR9Q2, OR2T8, MCOLN2, DRD1, GPR45, OR5F1, OR10G9, FXYD5, GPR63, NALCN, CYSLTR1, OR4F17, CDK9, GLRA3, OR5J2, GPR20, XCR1, PLK2, GPR68, CRHR2, LATS2, PLK1, ILK, CDK5, OR52N2, CALCRL, OR5AC2, DGKA, MTNR1A, RPS6KB2, ABL2, TRPV5, KCNK1, HCRTR1, CELSR2, PKD2L1, OR11H7, OR2A12, KCNAB1, OR11G2, CHRNB4, PRKCZ, CNGA3, PIP5K1C, KCNJ18, MLC1, NEK6, AK1, STK40, CHRM4, ITPKA, OR2M3, AVPR1A, OR6T1, PIM1, LPAR3, TMC6, OR52B4, RPS6KA4, KCNH1, KCNJ14, TPCN1, OR52D1, ACVR2A, JAK2, GPRC5C, GALK2, PRKCB, CLCC1, BTK, OR1D5, NEK11, MC5R, CDK16, NPY4R, RXFP3, PSTK, NPFFR2, OR2AG1, CHRNA7, GRM5, SCYL1, GRK1, PFKFB2, RYR1, GPR183, OR4B1, OR5A2, WNK3, CMKLR1, HIPK1, TRIB2, BDKRB2, OR5D13, GLP1R, EIF2AK1, TEK, EPHA3, OR2B3, CCR4, RIPK2, KCNG2, TAOK2, CDC42BPA, OR52I2, CHRND, CKM, LRRC26, KCNA2, CAMKK2, GPR162, GABRA1, TAS2R20, CACNA1H, SGK3, PSKH2, TRPV3, PANX1, SCN4A, OR52N4, OR5V1, LPAR2, OR6C75, RNASEL, MYO3A, FN3KRP, KCNH4, TAS2R10, OR7G1, KCNN2, MAPK10, KCNE1, OR2T1, OR4C5, HCN4, ASIC1, P2RX7, FYN, CFTR, S1PR5, ADORA2A, GABRA4, KCNMB1, KCND1, TAS2R9, CALCR, HTR1E, OR4D9, PRKAA1, GPR85, MC2R, PFKFB3, OR4C16, HCK, TRPM5, STK4, JAK1, MAP3K12, HIPK4, ERN2, HIPK3, SRPK3, OR1D4, IRAK4, PFKFB1, HK2, PRKG1, KALRN, GPR31, CDK11A, P2RY4, RPS6KC1, HTR6, GPR39, CNGB3, TSSK1B, BEST1, AK8, EPHB6, CDK20, CCR3, HRH3, NRK, CCRL2, FPR2, OR6S1, OPN1SW, WNK1, TRPM1, TK2, GPR61, NME4, CHEK2, OR4F5, OR51E1, NEK10, CACNB4, ITPKB, OR7C1, MAPK1, ACKR5, MTOR, OR6K2, OR10R2, PHKA2, OR4N4, CAMK1D, OR4N2, TAS1R3, OR3A2, NMUR2, EGFR, NTRK2, MOS, LRRK1, OR2Z1, SRMS, CDK1, TRPM6, HKDC1, SBK1, RPS6KA1, TMC4, SCN4B, FXYD7, LRRC52, IRAK2, OR1N2, TGFBR2, OR2G2, TAB1, AK2, MAP2K1, MELK, OR7D4, DGKH, OR7G2, TMC3, OR51G2, MAP3K3, ADRA1B, RBKS, OR8H3, NMRK2, OXER1, OR56A4, KCNB1, GPR142, FXYD4, OR14J1, STRADA, SSTR3, OR13G1, LGR5, ADCYAP1R1, OR12D2, MYO3B, BLK, P2RX6, MAP4K3, CMPK2, GPR82, NUAK2, KCNQ4, PKDREJ, DAPK3, PRKCG, HRH2, OR10K2, CDKL3, GRM7, GALK1, HTR3D, OR4K2, GPR35, OR4K14, TAOK3, CLIC5, C3AR1, ADORA2B, EPHA5, MYLK4, TIE1, MRGPRF, GLRB, CCR9, GRIK4, OR2T11, CSNK1G2, CXCR2, IKBKB, MCHR2, SCN2B, RHO, OR8K3, MAPK4, MAP3K6, GPR37L1, OR10H2, DYRK4, PKN2, PRKAB1, PRKAA2, KCNE4, KCNJ11, PIK3C2B, OR4F21, PLK4, GABRA2, CACNA1G, OR2F2, P2RX4, OR6B2, TBK1, TMC1, CNGB1, OR6B1, MERTK, OR5B12, OR4K5, F2RL3, LTB4R2, GPR152, TAS2R7, FZD8, PIP4K2C, DDR1, MAP2K5, PLLP, KCNG3, NEK1, KCND3, OR10V1, GPR141, OR9G4, NADK2, FGFR2, OR2T10, KCNK3, MRGPRE, FFAR2, KCNIP3, KCNMB4, TRPM8, ANO1, OPN1LW, LMTK3, OR6C6, OR4A47, LTB4R, KCNG4, GPR87, GLYCTK, P2RX5, KCNJ13, CNGA4, KCNK18, KCNQ3, MARK4, GUK1, OR4D2, GABRQ, OR8U3, ALPK2, SCN3B, OR4A16, GLRA2, TMC2, TAS2R42, ETNK2, GPRC5B, TXK, KCNIP2, ERBB2, OR51A2, OR1N1, GRIK2, OR52E2, KCNH7, OR51V1, MARK2, OR5A1, PAK3, GPR4, OR2W1, NME6, KCNMB2, AMHR2, NTSR1, TSSK3, GRM6, CACNA1D, OR4F6, CCR5, GABRE, CCR10, CLCNKA, FFAR3, GPR25, NEK3, OR6C76, GRPR, OR8B3, OR1E1, OR52R1, OR2T33, MASTL, AAK1, LRRC55, OR14I1, OR2AG2, MAP3K9, FER, ITPKC, OR4M1, KCNJ5, OR1L4, INSRR, CACNA1C, PANX3, OR5AS1, ADORA1, PTK2B, OR52E4, OPN1MW, CACNA1E, FASTK, AURKA, TNK2, GPR153, GRK6, FPR1, OR2T35, BUB1, STK38, PTGFR, SCN1B, ACVR1B, HCRTR2, ADRA1D, P2RY12, TP53RK, OR4K1, MAP3K4, GPHRA, CACNA1A, OR2L8, CHRNA5, PDK2, DSTYK, NME2, OR5M10, TAS2R41, KCNN3, GPR143, NPFFR1, CHRM1, PKD1L2, SCYL3, NME5, MVK, ZACN, GPR33
Column: Table1.xlsx-S10_E18-Symbol

Paper: PMC12318984 (part 4 of 6)
